Paper: PMC4601528
Source: Rummagene, which extracts columns of genes from supplementary tables. Genes are given as human symbols even where the study used another organism, and not in the table's order.

Column: NIHMS64345-supplement-Supplementary_tables.xlsx-Table_S1-Table_E1_List_of_variants_associated_with_CVID_in_the_literature
Caption: ICOS [10,11] and TNFRSF13C [12], conditions now classified as specific deficiencies in these genes (**Table S1**)
Genes (11): CD19, CD27, CD81, FCGR2A, LRBA, NFKB2, NLRP12, PIK3CD, PLCG2, TNFRSF13B, TNFRSF13C

Column: NIHMS64345-supplement-Supplementary_tables.xlsx-Table_S4-Unnamed_1
Caption: ICOS [10,11] and TNFRSF13C [12], conditions now classified as specific deficiencies in these genes (**Table S1**)
Genes (24): ADAMDEC1, ATF6B, DXO, GTF2H4, HLA-E, IER3, MAS1L, MDC1, MUC22, NKAPL, NOTCH4, OR10C1, OR5V1, POM121L2, PPP1R18, PRRC2A, SKIC2, TNXB, TRIM10, TRIM15, TRIM31, TRIM40, UBXN10, VWA7

Column: NIHMS64345-supplement-Supplementary_tables.xlsx-Table_S5-Unnamed_1
Caption: ICOS [10,11] and TNFRSF13C [12], conditions now classified as specific deficiencies in these genes (**Table S1**)
Genes (44): ADAR, AP3B1, ATM, BTK, C1QC, C8B, C9, CD46, CD79A, CFHR2, CHD7, CSF2RA, CTSC, DCLRE1C, DKC1, IFNGR2, IKBKB, IL12B, IL21R, ITGB2, KMT2D, KRAS, LPIN2, MASP2, MCM4, MEFV, MRE11, NCF2, NHEJ1, NLRP2, NOD2, PMS2, POLE, PRKDC, RAG2, SH3BP2, STIM1, TAP2, TCF3, TRAF3, TRAF3IP2, TYK2, UNC13D, VPS13B

Column: NIHMS64345-supplement-Supplementary_tables.xlsx-Table_S6-Unnamed_1
Caption: ICOS [10,11] and TNFRSF13C [12], conditions now classified as specific deficiencies in these genes (**Table S1**)
Genes (7): COBLL1, GFM2, KCP, LILRB5, MDC1, SEZ6L2, SYNE2

Column: NIHMS64345-supplement-Supplementary_tables.xlsx-Table_S7-Unnamed_1
Caption: ICOS [10,11] and TNFRSF13C [12], conditions now classified as specific deficiencies in these genes (**Table S1**)
Genes (97): ABCB4, ACTN4, AGT, ARID3A, ARNT2, BANK1, BCL2L11, BLK, BTK, CAD, CALCA, CAMLG, CAPZA1, CCAR2, CD36, CD44, CD46, CD79A, CHD2, COMMD1, CPSF6, CRP, DSP, DVL2, DYNC1H1, EBF1, EEF1D, EGF, EIF3G, EP300, EPPK1, EPRS1, FBN1, FBXW7, FCGR3B, FGFR1, FOS, GAB2, GLG1, GNA12, GNAQ, GTF2F1, GTF3C1, H1-3, HCK, HLA-E, HSPA4, ICAM1, IFI16, IFIT2, IKBKB, IL12B, IMMT, INPP5D, IQGAP1, LCP2, LRBA, MAST2, MCM5, MEF2C, MKI67, MSN, MYH9, NLRP12, NOD2, PAX3, PDCD6IP, PI4KA, PKM, PLCG1, PLD1, PLXNB1, PPARGC1B, PRKDC, PSMB9, PSMC1, RALY, RORC, SEC16A, SERPINA1, SH3BP2, SH3KBP1, SMC3, STIM1, TCF3, TEK, THBS1, TNFAIP3, TNFRSF13B, TNFRSF14, TNFRSF8, TNIP1, TP53AIP1, TRAF3, TRAF3IP2, TSLIG3B, VWF

Column: NIHMS64345-supplement-Supplementary_tables.xlsx-Table_S8-Table_E8_Genes_differentially_expressed_between_CVID_patients_and_healthy_controls
Caption: ICOS [10,11] and TNFRSF13C [12], conditions now classified as specific deficiencies in these genes (**Table S1**)
Genes (226): ACE, ACP5, ADAM15, ADAP1, AEBP1, AGAP3, AKAP6, ANK2, ANO7, ARL4D, ASPNAT, B3GNT7, BCAR3, BHLHE40, BOC, BRIP1, C1orf115, CARMIL3, CCDC24, CD1C, CD84, CD96, CDHR3, CDK5R1, CHDH, CHRNE, CHST2, CLIP2, CLN8, CNTNAP2, CNTNAP3, COCH, COL9A3, CSGALNACT1, CYB5A, CYRIA, DAPK2, DCHS2, DENND2A, DENND2D, DLGAP1, DOK3, DST, DTX3, DUSP15, DUSP4, E2F7, EBI3, EEF1A2, ENAH, ENAM, ENC1, EYA2, FADS2, FAM167A, FAM177B, FAM81A, FAS, FBLN2, FCER2, FCGR2A, FCGR2C, FCRL4, FGD4, FGR, FNDC5, FOS, GAB1, GAREM2, GAS6, GAS7, GDF7, GEN1, GIPR, GNAZ, GPR160, GRN, GSN, GSTA4, GTSF1L, HBA1, HBA2, HBB, HCK, HEG1, HES1, HGSNAT, HIVEP3, HLA-DQB1, HLA-DRB5, HOMER2, HSPG2, ID3, IFITM3, IKBKE, IL10RA, IL13RA1, IRX6, ITGAX, JAM2, JCHAIN, JSRP1, KCNA3, KCNH4, KCNH8, KCNJ11, KLK1, LAMC1, LANCL2, LARGE2, LDLRAD2, LGALS3BP, LILRA4, LILRB2, LIMK1, LRP5, LRP6, MAP2, MARCO, METRNL, METTL8, MGAT3, MMRN1, MNS1, MPZL1, MYO1E, NDRG4, NDST1, NIPAL4, NLGN4Y, NT5C3B, NT5E, NTNG1, P2RY14, PAIP2B, PAQR4, PARM1, PATJ, PDE4DIP, PEA15, PIK3R6, PLAAT2, PLPP3, PLPP5, PLXNB2, PLXNC1, PNRC2, PPFIBP1, PPP1R14A, PPP1R3G, PRMT2IP, RAB3C, RBPMS2, RETREG1, RIPOR3, RNASE6, RNF224, RPP25, RPS4Y2, RPS6KL1, RUFY4, SAMD12, SAXO2, SCIN, SCN3A, SDC3, SDR16C5, SEMA7A, SERPINB8, SERPING1, SESN1, SIGLEC10, SIGLEC6, SLC11A1, SLC12A8, SLC16A7, SLC18B1, SLC25A29, SLC30A4, SLC37A2, SLC38A11, SMOC2, SNX8, SOX5, SPRY1, SPTBN4, SRSF10, ST3GAL5, STAP1, STX11, SUSD5, SYN3, SYT1, TAS1R3, TBKBP1, TBX21, TCTN1, TEX9, TFEC, THEMIS2, TLCD4, TMEM255B, TMEM63C, TNFRSF17, TNFRSF1B, TNS3, TOX2, TP53I11, TPST1, TRABD2A, TSPAN13, TSPAN17, TTYH3, TUBB6, TXNDC5, TYMP, UACA, USP53, VSIG1, WASF3, XKRX, ZBTB32, ZFPM1, ZMIZ1, ZNF595, ZNF711

Column: NIHMS64345-supplement-Supplementary_tables.xlsx-Table_S9-Unnamed_1
Caption: ICOS [10,11] and TNFRSF13C [12], conditions now classified as specific deficiencies in these genes (**Table S1**)
Genes (83): ADGRA2, AIFM3, BLVRB, C1orf216, CACNB3, CALD1, CCDC116, CD2, CES1, COL9A3, COX7A1, CPVL, CTSC, CYRIA, DAB2, DAB2IP, DHRS9, DMD, DNAH14, DTX1, E2F7, EPB41L4A, ERAP2, EXO1, FA2H, FCRLA, FGD4, FPR2, FZD1, GALNT14, GLTPD2, GRN, H4C8, HK3, HSD17B14, IL21R, ITGB2, KCNN4, KLHL34, LOXHD1, MBOAT1, MPZL1, MUC5B, MYOF, NINJ1, NPEPL1, OAS3, OSBPL3, PIK3R6, PLEK, PLEKHG3, PMVK, PRSS21, PTGER2, PTPN22, PTPRJ, PXDC1, PYCARD, RAB3C, RGS10, RND1, SAMD9L, SEPTIN5, SERINC2, SERPINF1, SERPINF2, SIGLEC15, SIGLEC7, SMPDL3A, SNX32, SP2, SPARC, SPATA20, SPTB, SUSD5, SYT1, TAS1R3, TIAM1, TLN2, TLR10, TMEM231, TMEM250, TTN

Column: NIHMS64345-supplement-Supplementary_tables.xlsx-Table_S10-Unnamed_1
Caption: ICOS [10,11] and TNFRSF13C [12], conditions now classified as specific deficiencies in these genes (**Table S1**)
Genes (89): ACY3, ADIRF, AKAP6, AMOT, APPL1, ATAD3C, ATP10A, ATP10D, AVPI1, BARD1, BCL2L10, BMP3, BTBD3, BTG1, CCDC141, CCL28, CDKN2A, CEP128, CEP85L, CETN3, CHI3L2, CHMP7, CLEC4G, CNTNAP2, COQ5, CXCR1, DIPK1A, DLGAP5, DNAH6, ELL2, EPX, FAM169A, FAM216A, FASTKD1, FAT2, FCER2, FHL3, FOS, GPA33, GPR150, HNRNPLL, HOXB3, HSBP1L1, HVCN1, IKZF2, IL18RAP, INTS8, ITGA4, KCNMA1, KIF21A, KNDC1, LEF1, LEKR1, LRATD2, MAP1A, MCM8, MEGF6, MGAT4A, MYO1H, NIPSNAP3B, NOD1, PADI2, PAIP2B, PLEKHA6, PPP1R9A, PRELID2, PRICKLE2, PRUNE2, SEMA4A, SH3BP2, SPRY1, SRMS, STK31, TC2N, TCL1A, TCTN1, TECTA, TGM4, TJP3, TLCD4, TMCC2, TNFRSF10C, TNR, TP63, VPREB3, ZNF354B, ZNF607, ZNF749, ZNF785

Column: NIHMS64345-supplement-Supplementary_tables.xlsx-Table_S15-Unnamed_1
Caption: ICOS [10,11] and TNFRSF13C [12], conditions now classified as specific deficiencies in these genes (**Table S1**)
Genes (34): ABCC3, ANKRD31, ASB15, CTDP1, DGKG, DLGAP5, EMC7, FOXL2NB, FSIP2, GAPVD1, GFM2, GPR35, LBP, LONP1, MMS19, MT-CO2, MUC19, MYH15, P3H3, PABPC4L, PIP4K2B, PRMT9, RMND5B, SIDT1, SYNPO, TBC1D16, THSD7A, TIAM2, TNXB, UNC93A, USH2A, YLPM1, ZNF609, ZNF80
